Paper: PMC6174818
Source: Rummagene, which extracts columns of genes from supplementary tables. Genes are given as human symbols even where the study used another organism, and not in the table's order.

Column: BMRI2018-5484976.nxml--Unnamed_2
Caption: molecular mechanisms involved in HCC malignant ascites development. A summary of overall KEGG pathways (**Table 2**)  Top upregulated and downregulated KEGG pathways identified by iTRAQ (HCC vs. HD)GAPDH, ENO1,PGK1GAPDH,ENO1,PGK1GAPDH,PGK1GAPDH,ENO1ENO1PFN1CTSGMPOPIGRGAPDHCO4B, FIBA, FGB ANT3, PLMN, VTNC A2AP, IPSP, Q8IZZ5FGAC4BPLGVTNCCO4B
Genes (9): CTSG, PFN1, FGA, ENO1, C4B, MPO, PLG, PIGR, GAPDH
